Paper: PMC4291281
Source: Rummagene, which extracts columns of genes from supplementary tables. Genes are given as human symbols even where the study used another organism, and not in the table's order.

Column: v1.xml-Table_3-Mutation
Genes (5): VHL, SDHB, NF1, SDHD, RET
